Paper: PMC9309173
Gene lists read by software from the paper's tables and supplementary files (Rummagene). Names were converted to human gene symbols, whatever the organism studied; row order is not kept.

Column: cmar-14-2215.nxml--Target
Caption: affect the proliferation, apoptosis, invasion, and drug resistance of GC cells33–43 as presented in **Table 1**  Overview of the Role of Autophagy Related miRNAs in GCBimCAAP1CAB39FOXP3GABARAPL1SIRT1RAB12 and mTOR1ATG5 and ATG12ATG12/HMGB2GRP78CAGEATG16L1ATG5PTBP1ATG2B, ATG5, ATG12, BECN1 and BNIP3LRictorBCL2/BECN1UVRAGPI3K/Akt/mTORMAP2K6/p38
Genes (11): DDX53, SIRT1, ATG5, HSPA5, UVRAG, ATG16L1, CAB39, FOXP3, PTBP1, CAAP1, GABARAPL1
